Paper: PMC11987379
Gene lists read by software from the paper's tables and supplementary files (Rummagene). Names were converted to human gene symbols, whatever the organism studied; row order is not kept.

Column: 12967_2025_6421_MOESM9_ESM.docx-0-Genes
Genes (5): AGL, G6PD, GAPDH, GOT2, KIF20A
